Paper: PMC7389252
Source: Rummagene, which extracts columns of genes from supplementary tables. Genes are given as human symbols even where the study used another organism, and not in the table's order.

Column: main.nxml--Unnamed_0
Caption: (18.0%) subgroups, than in EGFR (6.4%), ALK (5.9%), HER2 (13.6%), and RET (7.0%) subgroups (**Table 2**)  PFS according to primary oncogenic driver from initiation of ICIKRASEGFRBRAFHER2METALKROS1RET
Genes (8): ALK, BRAF, EGFR, ERBB2, KRAS, MET, RET, ROS1
